Gene lists read by software from the paper's tables and supplementary files (Rummagene). Names were converted to human gene symbols, whatever the organism studied; row order is not kept.

Genes (10): CARD6, EPAS1, KLF5, LTBP2, PRKD3, RASIP1, RBMS2, RFX2, SLC41A1, TMOD3
Column: fnins-19-1683204.nxml-Table_1-Probe; fnins-19-1683204.nxml-Table_1-Gene

Genes (732): ABCB7, ABHD14B, ABHD4, ACAA2, ACADL, ACMSD, ACP3, ACSF2, ACTMAP, ADAM19, ADAMTS16, ADAMTS19, ADAMTS9, ADIRF, AFAP1L1, AGBL2, AGTRAP, AKR7A2, ALDH1L1, ALPK1, ALX3, AMY2B, ANGPTL4, ANKRD26, ANKRD30BL, ANPEP, ANXA1, ANXA13, ANXA4, ANXA5, APEX2, APOBEC3D, APOBEC3F, APOL1, AREG, ARFGEF3, ARGLU1, ARHGAP42, ARHGEF5, ARID5A, ARLN, ARPP21, ARSI, ASIP, ASS1, ASXL3, ATP6V0E1, ATP6V1E2, ATPAF1, ATRAID, ATXN7, B3GALT4, B3GNT5, B4GALT1, BCL2L15, BCL3, BDP1, BGN, BICRAL, BLOC1S5, BMF, BMX, BPI, BTG2, C10orf105, C10orf67, C11orf96, C19orf38, C1R, C1RL, C1S, C1orf146, C2, C5AR1, C8orf58, CACNA1B, CACNA1I, CAPG, CARD19, CASZ1, CAVIN1, CBR3, CCDC14, CCDC39, CCDC97, CCNG1, CCNT2, CCR2, CD248, CD300E, CD3D, CD59, CD81, CD99, CDC14A, CDC42EP5, CDK1, CDK4, CDKN1A, CDSN, CEBPD, CELF5, CELSR2, CENPI, CFAP251, CFAP300, CFB, CFI, CHP2, CHRNG, CHST14, CKAP4, CLDND2, CLEC10A, CLEC1A, CLEC3A, CLPP, CLU, CMTM6, CNTN3, COA4, COL4A6, COL6A6, COLEC12, COPZ1, COPZ2, COXFA4L2, CPEB4, CRADD, CRAT, CREB3, CSF3R, CSMD1, CSPP1, CTF1, CTSD, CTSL, CTSZ, CXCL1, CYBRD1, CYP4Z1, DAP, DBF4, DBX2, DCP1B, DDAH2, DDB2, DDHD1, DDX23, DENND2A, DHRS4, DHRSX, DHX57, DNAJC28, DNMBP, DPM3, DPYSL3, DRAM1, DSC2, DSG3, DTX4, DUSP28, DYNLT2, DZANK1, E2F7, ECE1, ECH1, ECM2, ECSCR, EDEM2, EFEMP2, EGFLAM, EHD1, EHD2, EHHADH, EIF3B, EIF3F, EIF3G, EIF4A1, EIF4EBP1, EIF4EBP2, ELAVL3, ELK3, ELP3, EMILIN1, EMILIN2, EML6, EMP1, EMP3, ENKD1, ENO1, ENPEP, ERN1, ETFA, ETHE1, EVA1C, EXOG, EXOSC3, F11R, F2, FAM107A, FAM114A1, FAM187A, FAM234A, FAM47E-STBD1, FAM89A, FANCE, FBLIM1, FBXL13, FBXO6, FCGRT, FCMR, FGR, FLACC1, FLRT1, FMO1, FMO4, FN1, FOLR3, FOSL2, FSTL1, FTH1, FUNDC2, FYN, FZD6, GALK1, GALM, GALNT10, GALNT2, GARIN3, GCK, GDF15, GFAP, GIMAP5, GINS2, GLIS3, GMPR, GNAI2, GNB2, GNG11, GNG12, GNRHR, GPANK1, GPR157, GPR183, GPR4, GPRC5A, GPRC5C, GPX3, GPX7, GRM2, GSTP1, GTF3C6, GUCD1, GZMA, H1-2, H2AJ, H4C16, HADHA, HADHB, HAPLN3, HAUS3, HAUS4, HEBP1, HEBP2, HECTD2, HIC2, HIVEP3, HLA-B, HLA-E, HMGCR, HP, HPR, HPX, HRK, HSCB, HSD17B4, HYLS1, ICAM2, ID1, ID3, IFI30, IFITM3, IFNA17, IFNLR1, IFT20, IGFBP1, IGFBP4, IGFBP6, IL1R2, IL2RG, IL6R, IMPA2, INHBE, INPP5K, IQCJ, ITGA5, ITPKB, ITPRIP, JRK, JUNB, KBTBD12, KCNIP3, KCNJ8, KDELR1, KDM2B, KIAA0825, KREMEN1, KRT18, KRTAP5-2, LAMA4, LAMC1, LAMP3, LAPTM4A, LCK, LGALS1, LHX6, LILRA5, LILRB2, LILRB3, LIMK2, LMAN2, LMX1A, LOXL2, LOXL4, LPCAT3, LRP10, LRRC23, LRRC37A3, LRRC52, LRRC8A, LRRFIP2, LSM12, LTBR, MACROH2A1, MAD2L2, MAP3K20, MAPKAPK2, MAPRE1, MASP1, MBOAT1, MCC, MCEMP1, MCL1, MCM3, MCUB, MDFIC, MED22, MEIOC, MEX3B, MGST1, MIF4GD, MINAR2, MMP8, MOB3C, MOCOS, MOGAT1, MORC1, MORN2, MOSPD3, MPDU1, MPZL1, MPZL2, MPZL3, MRPL11, MRPL51, MRPS18B, MS4A3, MSANTD1, MSN, MSRB1, MT1M, MTCP1, MTFP1, MTMR4, MYD88, MYL12A, MYO1C, MYOM1, NAGA, NAMPT, NCAPH2, NCF4, NECTIN2, NEUROD2, NFATC1, NFKB2, NHLH1, NIBAN2, NID1, NINJ1, NKG7, NMB, NMNAT3, NOP10, NOP2, NOP53, NPAP1, NPY1R, NPY2R, NRG4, NRP2, NT5DC2, NTM, NTN1, NTSR1, NUCB2, NUP37, OR2M3, ORAI3, ORM1, OSMR, OST4, OTOGL, OXSR1, P4HB, PABPN1L, PAF1, PAG1, PALLD, PATE4, PAWR, PCBP2, PCK2, PDC, PDCD1, PEAK3, PERP, PFDN6, PFN1, PGAP1, PGBD1, PGLS, PGM2, PHETA2, PHEX, PIGK, PIP5KL1, PLA1A, PLBD1, PLCE1, PLD6, PLEK2, PLEKHA4, PLEKHA7, PLEKHG1, PLEKHG2, PLEKHO2, PLIN2, PLP2, PMEL, PNPLA1, PNPLA2, POGLUT3, POGZ, POLD4, POLE, POLR1H, PPIE, PPP1R18, PPP1R3B, PRDX6, PROCR, PRPF39, PRR29, PRRX1, PSENEN, PSMD2, PSME1, PSMF1, PSORS1C1, PTBP2, PTGER1, PTGER3, PTP4A3, PTPMT1, PTRHD1, PTTG1IP, PUS10, PUS7, PUS7L, PXDC1, PXN, PYGL, QSOX2, RAB13, RAB20, RAB32, RABL2A, RACK1, RADIL, RAMP2, RAMP3, RASA2, RASAL1, RASEF, RASSF1, RBPMS, RDH10, RELB, RETN, RFX4, RFXANK, RGL4, RHBDF1, RHOA, RHOB, RHOC, RNASE4, RNASEL, RNF135, RNF5, RNPC3, ROM1, RPL11, RPL13A, RPL14, RPL18A, RPL19, RPL23A, RPL27A, RPL29, RPLP1, RPLP2, RPN2, RPP40, RPS11, RPS12, RPS13, RPS15A, RPS17, RPS18, RPS2, RPS20, RPS25, RPS3A, RPS4X, RPSA, RRAS, S100A10, S100A11, S100A12, S100A13, S100A16, S100A2, S100A8, S100A9, S1PR3, SALL2, SAT1, SCARA3, SCN3A, SDK2, SEC14L1, SEC61A1, SERINC2, SERPINB1, SERPING1, SF3B5, SGO1, SH2D4A, SHISA5, SHISA7, SIGLEC15, SIRAL2, SIT1, SLC10A3, SLC11A1, SLC16A4, SLC25A1, SLC2A10, SLC35E2B, SLC38A6, SLC39A1, SLC39A7, SLC44A2, SLC49A3, SLC5A1, SLC9A3, SLC9A9, SLIRP, SLIT3, SMG6, SMIM1, SMIM19, SMPD3, SNAPIN, SNRPG, SNTB1, SOD3, SORBS3, SORCS3, SPARC, SPATA6L, SPEF1, SPESP1, SPHK1, SPSB2, SQOR, SRSF6, SRSF7, SSR2, SSR4, SSRP1, ST8SIA2, STARD13, STAT3, STAT5A, STAT5B, STAU1, STH, STN1, STOM, STON1, STUM, STXBP2, SULT1C4, SUMF1, SYCE3, SYDE1, SYNGR1, TAB2, TAGLN2, TAS2R13, TBC1D8B, TBX15, TCN2, TEAD4, TENT4A, TENT5B, TENT5C, TEX36, TEX38, TEX47, TFPI, TGFB1I1, TGFBI, TIMP1, TINAG, TINF2, TLCD2, TM4SF1, TM6SF1, TMBIM1, TMCO4, TMED1, TMEM101, TMEM171, TMEM176A, TMEM176B, TMEM179, TMEM187, TMEM256, TMEM35B, TMEM37, TMEM43, TNFAIP3, TNFRSF10B, TNFRSF1A, TNFRSF1B, TNFRSF6B, TNFRSF8, TNRC6A, TNS2, TOP6BL, TOR3A, TP63, TRADD, TREX1, TRIM39, TRIM9, TRIP6, TSPAN33, TSPAN4, TSPAN6, TSPO, TSR3, TTC14, TTC23, TTC38, TTLL9, TUFM, UBAC2, UBALD2, UBL4B, UBN2, UBR2, UBTD1, UNC119B, UNG, USP45, VAMP8, VAT1, VCL, VIM, VPS8, VSIR, WDR93, WFIKKN2, WLS, WNK4, WWC1, WWTR1, XKR7, XRCC4, YAP1, ZBED5, ZC3H12A, ZC3HAV1, ZCCHC2, ZFP36, ZFP36L1, ZFP36L2, ZFP69B, ZNF135, ZNF165, ZNF195, ZNF200, ZNF229, ZNF354B, ZNF382, ZNF395, ZNF445, ZNF454, ZNF549, ZNF594, ZNF776, ZNF782, ZNF789, ZNF793, ZNF804B, ZSCAN1
Column: Table_1.XLSX-S2_DEG_FADε3_ε3_vs_FADε3_ε4-Tag

Paper: PMC12705627
